Paper: PMC6419526 (part 2 of 3)
Gene lists read by software from the paper's tables and supplementary files (Rummagene). Names were converted to human gene symbols, whatever the organism studied; row order is not kept.

Column: Table_2.xlsx-RNAseq_coexpression_modules-Unnamed_47
Caption: explained in Discussion section. Genes list within each mRNA-seq, miRNA-seq module is provided in **Supplementary Material**  Click here for additional data file
Genes (7): DPM3, EXO1, HACD2, ID1, IRF8, MRPL55, TSHZ3

Column: Table_2.xlsx-RNAseq_coexpression_modules-Unnamed_48
Caption: explained in Discussion section. Genes list within each mRNA-seq, miRNA-seq module is provided in **Supplementary Material**  Click here for additional data file
Genes (7): CCR5, CDC25A, CTSK, EXOC6B, MRPL55, PAM16, TAMALIN

Column: Table_2.xlsx-RNAseq_coexpression_modules-Unnamed_49
Caption: explained in Discussion section. Genes list within each mRNA-seq, miRNA-seq module is provided in **Supplementary Material**  Click here for additional data file
Genes (7): ANTXR1, AOAH, BRWD3, C1orf35, CLDN5, KIF18B, UQCC3

Column: Table_2.xlsx-RNAseq_coexpression_modules-Unnamed_50
Caption: explained in Discussion section. Genes list within each mRNA-seq, miRNA-seq module is provided in **Supplementary Material**  Click here for additional data file
Genes (7): CD4, COL1A1, DUSP23, GTSE1, PLVAP, TIMM13, TOR1AIP2

Column: Table_2.xlsx-RNAseq_coexpression_modules-Unnamed_51
Caption: explained in Discussion section. Genes list within each mRNA-seq, miRNA-seq module is provided in **Supplementary Material**  Click here for additional data file
Genes (6): C16orf54, GJA4, KIF20A, NDUFS8, POSTN, TAOK1

Column: Table_2.xlsx-RNAseq_coexpression_modules-Unnamed_52
Caption: explained in Discussion section. Genes list within each mRNA-seq, miRNA-seq module is provided in **Supplementary Material**  Click here for additional data file
Genes (6): ARHGAP15, ARL6IP4, DCN, DLGAP5, IPMK, SHANK3

Column: Table_2.xlsx-RNAseq_coexpression_modules-Unnamed_53
Caption: explained in Discussion section. Genes list within each mRNA-seq, miRNA-seq module is provided in **Supplementary Material**  Click here for additional data file
Genes (6): BUB1, CCDC12, ITK, NBEAL1, PPM1F, RECK

Column: Table_2.xlsx-RNAseq_coexpression_modules-Unnamed_54
Caption: explained in Discussion section. Genes list within each mRNA-seq, miRNA-seq module is provided in **Supplementary Material**  Click here for additional data file
Genes (6): CCR2, COPE, MGA, OLFML2B, SCARF1, TTK

Column: Table_2.xlsx-RNAseq_coexpression_modules-Unnamed_55
Caption: explained in Discussion section. Genes list within each mRNA-seq, miRNA-seq module is provided in **Supplementary Material**  Click here for additional data file
Genes (6): CD48, JOSD2, OLFML1, REST, SH2D3C, TICRR

Column: Table_2.xlsx-RNAseq_coexpression_modules-Unnamed_56
Caption: explained in Discussion section. Genes list within each mRNA-seq, miRNA-seq module is provided in **Supplementary Material**  Click here for additional data file
Genes (6): ACVRL1, BAD, CD96, CDK1, LAMA4, TRIP12

Column: Table_2.xlsx-RNAseq_coexpression_modules-Unnamed_57
Caption: explained in Discussion section. Genes list within each mRNA-seq, miRNA-seq module is provided in **Supplementary Material**  Click here for additional data file
Genes (6): ALKBH7, CCNB1, GRAP, GTF2A1, INPP5D, NID1

Column: Table_2.xlsx-RNAseq_coexpression_modules-Unnamed_58
Caption: explained in Discussion section. Genes list within each mRNA-seq, miRNA-seq module is provided in **Supplementary Material**  Click here for additional data file
Genes (6): ADGRF5, BIN2, PDGFRB, RAD54L, RPS15, UHMK1

Column: Table_2.xlsx-RNAseq_coexpression_modules-Unnamed_59
Caption: explained in Discussion section. Genes list within each mRNA-seq, miRNA-seq module is provided in **Supplementary Material**  Click here for additional data file
Genes (6): CCNT1, NID2, PIMREG, PTPRB, SLAMF6, TMUB1

Column: Table_2.xlsx-RNAseq_coexpression_modules-Unnamed_60
Caption: explained in Discussion section. Genes list within each mRNA-seq, miRNA-seq module is provided in **Supplementary Material**  Click here for additional data file
Genes (6): CHLSN, KANK3, MGAT5, MND1, MSRB3, PTPN7

Column: Table_2.xlsx-RNAseq_coexpression_modules-Unnamed_61
Caption: explained in Discussion section. Genes list within each mRNA-seq, miRNA-seq module is provided in **Supplementary Material**  Click here for additional data file
Genes (5): ORC6, SH2D1A, SON, TMEM160, ZFPM2

Column: Table_2.xlsx-RNAseq_coexpression_modules-Unnamed_62
Caption: explained in Discussion section. Genes list within each mRNA-seq, miRNA-seq module is provided in **Supplementary Material**  Click here for additional data file
Genes (5): ERCC6L2, HMCN1, LY9, SGO1, ZNF205

Column: Table_2.xlsx-RNAseq_coexpression_modules-Unnamed_63
Caption: explained in Discussion section. Genes list within each mRNA-seq, miRNA-seq module is provided in **Supplementary Material**  Click here for additional data file
Genes (5): ATF2, GXYLT2, NOSIP, SACK1D, SLA2

Column: Table_2.xlsx-RNAseq_coexpression_modules-Unnamed_64
Caption: explained in Discussion section. Genes list within each mRNA-seq, miRNA-seq module is provided in **Supplementary Material**  Click here for additional data file
Genes (5): BUB1B, CD2, CLPP, LATS1, SPON1

Column: Table_2.xlsx-RNAseq_coexpression_modules-Unnamed_65
Caption: explained in Discussion section. Genes list within each mRNA-seq, miRNA-seq module is provided in **Supplementary Material**  Click here for additional data file
Genes (5): CD5, KIF23, LRP1, MAN1A2, NDUFA11

Column: Table_2.xlsx-RNAseq_coexpression_modules-Unnamed_66
Caption: explained in Discussion section. Genes list within each mRNA-seq, miRNA-seq module is provided in **Supplementary Material**  Click here for additional data file
Genes (5): ABHD17A, CD3E, CRISPLD2, ORC1, ZNF81

Column: Table_2.xlsx-RNAseq_coexpression_modules-Unnamed_67
Caption: explained in Discussion section. Genes list within each mRNA-seq, miRNA-seq module is provided in **Supplementary Material**  Click here for additional data file
Genes (5): CCN4, CXCR6, DEPDC1B, FAAP20, RANBP2

Column: Table_2.xlsx-RNAseq_coexpression_modules-Unnamed_68
Caption: explained in Discussion section. Genes list within each mRNA-seq, miRNA-seq module is provided in **Supplementary Material**  Click here for additional data file
Genes (5): GTF3C4, IL2RG, MAD2L1, VSTM4, ZNF593

Column: Table_2.xlsx-RNAseq_coexpression_modules-Unnamed_69
Caption: explained in Discussion section. Genes list within each mRNA-seq, miRNA-seq module is provided in **Supplementary Material**  Click here for additional data file
Genes (5): CD247, DEPDC1, HUWE1, RASGRF2, ZNHIT1

Column: Table_2.xlsx-RNAseq_coexpression_modules-Unnamed_70
Caption: explained in Discussion section. Genes list within each mRNA-seq, miRNA-seq module is provided in **Supplementary Material**  Click here for additional data file
Genes (5): CD37, ECM2, NEIL3, RAD54L2, REX1BD

Column: Table_2.xlsx-RNAseq_coexpression_modules-Unnamed_71
Caption: explained in Discussion section. Genes list within each mRNA-seq, miRNA-seq module is provided in **Supplementary Material**  Click here for additional data file
Genes (5): APOOL, CCDC124, JAML, JCAD, NUSAP1

Column: Table_2.xlsx-RNAseq_coexpression_modules-Unnamed_72
Caption: explained in Discussion section. Genes list within each mRNA-seq, miRNA-seq module is provided in **Supplementary Material**  Click here for additional data file
Genes (5): HIPK3, PIN1, RAD51AP1, TCF4, TNFRSF1B

Column: Table_2.xlsx-RNAseq_coexpression_modules-Unnamed_73
Caption: explained in Discussion section. Genes list within each mRNA-seq, miRNA-seq module is provided in **Supplementary Material**  Click here for additional data file
Genes (5): ANKRD17, ARHGAP9, HTRA1, KIF15, TSSC4

Column: Table_2.xlsx-RNAseq_coexpression_modules-Unnamed_74
Caption: explained in Discussion section. Genes list within each mRNA-seq, miRNA-seq module is provided in **Supplementary Material**  Click here for additional data file
Genes (5): DOHH, FAM78A, FIBIN, KIF2A, OIP5

Column: Table_2.xlsx-RNAseq_coexpression_modules-Unnamed_75
Caption: explained in Discussion section. Genes list within each mRNA-seq, miRNA-seq module is provided in **Supplementary Material**  Click here for additional data file
Genes (5): AXL, CDKN3, PIK3R5, PPP4R2, ZNF524

Column: Table_2.xlsx-RNAseq_coexpression_modules-Unnamed_76
Caption: explained in Discussion section. Genes list within each mRNA-seq, miRNA-seq module is provided in **Supplementary Material**  Click here for additional data file
Genes (5): AEBP1, KIF18A, PEX16, SIT1, USP9X

Column: Table_2.xlsx-RNAseq_coexpression_modules-Unnamed_77
Caption: explained in Discussion section. Genes list within each mRNA-seq, miRNA-seq module is provided in **Supplementary Material**  Click here for additional data file
Genes (5): FKBP8, GZMK, KIF11, NHLRC2, P4HA3

Column: Table_2.xlsx-RNAseq_coexpression_modules-Unnamed_78
Caption: explained in Discussion section. Genes list within each mRNA-seq, miRNA-seq module is provided in **Supplementary Material**  Click here for additional data file
Genes (5): CD3D, CEP97, LMNB1, SGCD, ZNF787

Column: Table_2.xlsx-RNAseq_coexpression_modules-Unnamed_79
Caption: explained in Discussion section. Genes list within each mRNA-seq, miRNA-seq module is provided in **Supplementary Material**  Click here for additional data file
Genes (5): CEP350, GZMA, HSPBP1, LRRC15, PRC1

Column: Table_2.xlsx-RNAseq_coexpression_modules-Unnamed_80
Caption: explained in Discussion section. Genes list within each mRNA-seq, miRNA-seq module is provided in **Supplementary Material**  Click here for additional data file
Genes (5): CCDC80, DDI2, LCK, MAP2K2, POLQ

Column: Table_2.xlsx-RNAseq_coexpression_modules-Unnamed_81
Caption: explained in Discussion section. Genes list within each mRNA-seq, miRNA-seq module is provided in **Supplementary Material**  Click here for additional data file
Genes (5): HASPIN, HDGFL2, P2RY8, PRKAR2A, TTYH3

Column: Table_2.xlsx-RNAseq_coexpression_modules-Unnamed_82
Caption: explained in Discussion section. Genes list within each mRNA-seq, miRNA-seq module is provided in **Supplementary Material**  Click here for additional data file
Genes (5): ARHGAP30, DPP8, DRAP1, LIMK1, UBE2T

Column: Table_2.xlsx-RNAseq_coexpression_modules-Unnamed_83
Caption: explained in Discussion section. Genes list within each mRNA-seq, miRNA-seq module is provided in **Supplementary Material**  Click here for additional data file
Genes (5): HCLS1, PRDX5, RUMY2, SERPINH1, USP12

Column: Table_2.xlsx-RNAseq_coexpression_modules-Unnamed_84
Caption: explained in Discussion section. Genes list within each mRNA-seq, miRNA-seq module is provided in **Supplementary Material**  Click here for additional data file
Genes (5): FDX2, FGD2, LCOR, P3H1, SPC25

Column: Table_2.xlsx-RNAseq_coexpression_modules-Unnamed_85
Caption: explained in Discussion section. Genes list within each mRNA-seq, miRNA-seq module is provided in **Supplementary Material**  Click here for additional data file
Genes (5): BLM, BMP1, FKBP2, HLA-DMB, MYO9A

Column: Table_2.xlsx-RNAseq_coexpression_modules-Unnamed_86
Caption: explained in Discussion section. Genes list within each mRNA-seq, miRNA-seq module is provided in **Supplementary Material**  Click here for additional data file
Genes (5): ADAMTS7, CXCR3, MKI67, PAFAH1B2, RBM42

Column: Table_2.xlsx-RNAseq_coexpression_modules-Unnamed_87
Caption: explained in Discussion section. Genes list within each mRNA-seq, miRNA-seq module is provided in **Supplementary Material**  Click here for additional data file
Genes (5): CENPE, COL6A2, REL, TIGIT, ZNF428

Column: Table_2.xlsx-RNAseq_coexpression_modules-Unnamed_88
Caption: explained in Discussion section. Genes list within each mRNA-seq, miRNA-seq module is provided in **Supplementary Material**  Click here for additional data file
Genes (5): ESPL1, FBXL15, HHIPL1, KLRK1, RASA2

Column: Table_2.xlsx-RNAseq_coexpression_modules-Unnamed_89
Caption: explained in Discussion section. Genes list within each mRNA-seq, miRNA-seq module is provided in **Supplementary Material**  Click here for additional data file
Genes (5): COL6A1, DDI2, GRAP2, NUF2, POLR2E

Column: Table_2.xlsx-RNAseq_coexpression_modules-Unnamed_90
Caption: explained in Discussion section. Genes list within each mRNA-seq, miRNA-seq module is provided in **Supplementary Material**  Click here for additional data file
Genes (5): EYA3, RCN3, SPAG5, TAGAP, TMEM259

Column: Table_2.xlsx-RNAseq_coexpression_modules-Unnamed_91
Caption: explained in Discussion section. Genes list within each mRNA-seq, miRNA-seq module is provided in **Supplementary Material**  Click here for additional data file
Genes (5): KPNA2, LNPEP, LSM7, PCOLCE, PRF1

Column: Table_2.xlsx-RNAseq_coexpression_modules-Unnamed_92
Caption: explained in Discussion section. Genes list within each mRNA-seq, miRNA-seq module is provided in **Supplementary Material**  Click here for additional data file
Genes (5): CD6, CDKL5, CENPN, MBD3, MRC2

Column: Table_2.xlsx-RNAseq_coexpression_modules-Unnamed_93
Caption: explained in Discussion section. Genes list within each mRNA-seq, miRNA-seq module is provided in **Supplementary Material**  Click here for additional data file
Genes (5): ATRX, CD27, CKAP2L, DGCR6L, EMILIN1

Column: Table_2.xlsx-RNAseq_coexpression_modules-Unnamed_94
Caption: explained in Discussion section. Genes list within each mRNA-seq, miRNA-seq module is provided in **Supplementary Material**  Click here for additional data file
Genes (5): ACAP1, ARSI, PGLS, PIKFYVE, RACGAP1

Column: Table_2.xlsx-RNAseq_coexpression_modules-Unnamed_95
Caption: explained in Discussion section. Genes list within each mRNA-seq, miRNA-seq module is provided in **Supplementary Material**  Click here for additional data file
Genes (5): ASPM, CCDC186, INO80B, SCARF2, TMC8

Column: Table_2.xlsx-RNAseq_coexpression_modules-Unnamed_96
Caption: explained in Discussion section. Genes list within each mRNA-seq, miRNA-seq module is provided in **Supplementary Material**  Click here for additional data file
Genes (5): ASPSCR1, CD8A, KIF14, NCOA2, THY1

Column: Table_2.xlsx-RNAseq_coexpression_modules-Unnamed_97
Caption: explained in Discussion section. Genes list within each mRNA-seq, miRNA-seq module is provided in **Supplementary Material**  Click here for additional data file
Genes (5): CCDC85B, DSCC1, MFRP, SP140, TRIM44

Column: Table_2.xlsx-RNAseq_coexpression_modules-Unnamed_98
Caption: explained in Discussion section. Genes list within each mRNA-seq, miRNA-seq module is provided in **Supplementary Material**  Click here for additional data file
Genes (5): ANLN, CARD11, N4BP2, PRPF31, SYDE1

Column: Table_2.xlsx-RNAseq_coexpression_modules-Unnamed_99
Caption: explained in Discussion section. Genes list within each mRNA-seq, miRNA-seq module is provided in **Supplementary Material**  Click here for additional data file
Genes (5): BROX, EFEMP2, JAK3, STIL, TFPT

Column: Table_2.xlsx-RNAseq_coexpression_modules-Unnamed_101
Caption: explained in Discussion section. Genes list within each mRNA-seq, miRNA-seq module is provided in **Supplementary Material**  Click here for additional data file
Genes (5): BGN, GINS1, ISOC2, WAS, ZFP91

Column: Table_2.xlsx-RNAseq_coexpression_modules-Unnamed_102
Caption: explained in Discussion section. Genes list within each mRNA-seq, miRNA-seq module is provided in **Supplementary Material**  Click here for additional data file
Genes (5): CYS1, ERCC6L, HLA-DOA, NR1H2, RAPGEF6

Column: Table_2.xlsx-RNAseq_coexpression_modules-Unnamed_103
Caption: explained in Discussion section. Genes list within each mRNA-seq, miRNA-seq module is provided in **Supplementary Material**  Click here for additional data file
Genes (5): CARNMT1, CDC25C, HLA-DRA, SCAF1, SERPINF1

Column: Table_2.xlsx-RNAseq_coexpression_modules-Unnamed_104
Caption: explained in Discussion section. Genes list within each mRNA-seq, miRNA-seq module is provided in **Supplementary Material**  Click here for additional data file
Genes (5): CMTM3, E2F2, HAPLN3, LTN1, UBXN1

Column: Table_2.xlsx-RNAseq_coexpression_modules-Unnamed_105
Caption: explained in Discussion section. Genes list within each mRNA-seq, miRNA-seq module is provided in **Supplementary Material**  Click here for additional data file
Genes (5): ARHGAP11A, C1QTNF6, CHST2, KLHL11, NUDT22

Column: Table_2.xlsx-RNAseq_coexpression_modules-Unnamed_110
Caption: explained in Discussion section. Genes list within each mRNA-seq, miRNA-seq module is provided in **Supplementary Material**  Click here for additional data file
Genes (5): ATAD3B, ATP5F1C, CREB1, FNDC3B, RASSF4

Column: Table_2.xlsx-RNAseq_coexpression_modules-Unnamed_111
Caption: explained in Discussion section. Genes list within each mRNA-seq, miRNA-seq module is provided in **Supplementary Material**  Click here for additional data file
Genes (5): CALU, CDC123, PIK3CD, TRMT1, USF3

Column: Table_2.xlsx-RNAseq_coexpression_modules-Unnamed_112
Caption: explained in Discussion section. Genes list within each mRNA-seq, miRNA-seq module is provided in **Supplementary Material**  Click here for additional data file
Genes (5): DPH7, NUDT5, RAB23, ROCK1, RUNX3

Column: Table_2.xlsx-RNAseq_coexpression_modules-Unnamed_113
Caption: explained in Discussion section. Genes list within each mRNA-seq, miRNA-seq module is provided in **Supplementary Material**  Click here for additional data file
Genes (5): ALDH1L2, CDK3, PDSS1, PSTPIP1, SETX

Column: Table_2.xlsx-RNAseq_coexpression_modules-Unnamed_114
Caption: explained in Discussion section. Genes list within each mRNA-seq, miRNA-seq module is provided in **Supplementary Material**  Click here for additional data file
Genes (5): ARSB, FERMT3, SHPRH, SNRPG, TEPSIN

Column: Table_2.xlsx-RNAseq_coexpression_modules-Unnamed_116
Caption: explained in Discussion section. Genes list within each mRNA-seq, miRNA-seq module is provided in **Supplementary Material**  Click here for additional data file
Genes (5): FN1, MYO1F, NIPBL, TIMCC, YJU2B

Column: Table_2.xlsx-RNAseq_coexpression_modules-Unnamed_117
Caption: explained in Discussion section. Genes list within each mRNA-seq, miRNA-seq module is provided in **Supplementary Material**  Click here for additional data file
Genes (5): CLASRP, FMNL1, LRCH3, SF3B6, TMEM158

Column: Table_2.xlsx-RNAseq_coexpression_modules-Unnamed_118
Caption: explained in Discussion section. Genes list within each mRNA-seq, miRNA-seq module is provided in **Supplementary Material**  Click here for additional data file
Genes (5): CKS2, NCF4, PLAUR, SNRNP70, XRN1

Column: Table_2.xlsx-RNAseq_coexpression_modules-Unnamed_119
Caption: explained in Discussion section. Genes list within each mRNA-seq, miRNA-seq module is provided in **Supplementary Material**  Click here for additional data file
Genes (5): CAPN10, CENPW, DOK2, MFAP2, ZBTB11

Column: Table_2.xlsx-RNAseq_coexpression_modules-Unnamed_120
Caption: explained in Discussion section. Genes list within each mRNA-seq, miRNA-seq module is provided in **Supplementary Material**  Click here for additional data file
Genes (5): ASPN, C1orf159, PARVG, PDIA6, STAG1

Column: Table_2.xlsx-RNAseq_coexpression_modules-Unnamed_121
Caption: explained in Discussion section. Genes list within each mRNA-seq, miRNA-seq module is provided in **Supplementary Material**  Click here for additional data file
Genes (5): DDR2, GOLT1B, HSP90B1, KLHL17, RASAL3

Column: Table_2.xlsx-RNAseq_coexpression_modules-Unnamed_123
Caption: explained in Discussion section. Genes list within each mRNA-seq, miRNA-seq module is provided in **Supplementary Material**  Click here for additional data file
Genes (5): CDK10, DNAJB11, KIRREL1, KPNA4, MAP4K1

Column: Table_2.xlsx-RNAseq_coexpression_modules-Unnamed_125
Caption: explained in Discussion section. Genes list within each mRNA-seq, miRNA-seq module is provided in **Supplementary Material**  Click here for additional data file
Genes (5): CHTF18, CLMP, ECE2, NAA50, TRAF3IP3

Column: Table_2.xlsx-RNAseq_coexpression_modules-Unnamed_126
Caption: explained in Discussion section. Genes list within each mRNA-seq, miRNA-seq module is provided in **Supplementary Material**  Click here for additional data file
Genes (5): ALG3, ANKS3, LUZP1, NCKAP1, NKG7

Column: Table_2.xlsx-RNAseq_coexpression_modules-Unnamed_127
Caption: explained in Discussion section. Genes list within each mRNA-seq, miRNA-seq module is provided in **Supplementary Material**  Click here for additional data file
Genes (5): FAM193B, LIMS1, PEAK1, PTPRCAP, TUBA1C

Column: Table_2.xlsx-RNAseq_coexpression_modules-Unnamed_128
Caption: explained in Discussion section. Genes list within each mRNA-seq, miRNA-seq module is provided in **Supplementary Material**  Click here for additional data file
Genes (5): CCL5, CMC2, HEG1, MINDY2, ZGPAT

Column: Table_2.xlsx-RNAseq_coexpression_modules-Unnamed_129
Caption: explained in Discussion section. Genes list within each mRNA-seq, miRNA-seq module is provided in **Supplementary Material**  Click here for additional data file
Genes (5): ATE1, FAT4, HCST, NUTF2, TELO2
